Source: Rummagene, which extracts columns of genes from supplementary tables. Genes are given as human symbols even where the study used another organism, and not in the table's order.

Genes (912): CAPN3, TSLIG1, PARP8, B4GALT6, MSRB1, PLEKHH1, PAK1, DEGS1, MITF, NT5DC3, MRGBP, ACP2, ZNF492, MYCBP, FOXJ2, FNBP1, DOK1, ZBED4, POMT1, PPIA, NUCLEOLIN, RNF144A, CDK8, FDXR, MMUT, USP38, DGKD, PLCD4, ZNF266, DYRK2, RPS6KA5, ZNF12, WDR91, UBE2C, MYL9, TRIM4, MAPK6, DICER1, LAMP2, SRPK2, MTF1, ENPP2, NCSTN, CAV2, LZTFL1, PISD, ZNF875, MANBA, KYNU, SLC22A23, FKRP, EFCAB14, GMEB1, MICAL1, CTDSP1, ATG5, DPP3, BCKDHB, CBFB, ZNF419, RABEP2, MGAT1, ACTR6, HECA, SKA1, ZNF106, DENND4B, CHERP, HEATR5A, SLC11A2, ATP2B1, TSPAN14, SIRT7, HACL2, TRIM63, LEPR, DDAH1, DUSP4, BUB1B, PCGF6, SAT1, C9orf40, FRMD8, ANKFY1, ZNF14, LMNB1, SLC4A7, SORBS1, NEDD4, KLHL21, MAML1, DONSON, ZBTB7A, RAB26, AKAP12, CELSR2, NAXE, MARK3, CERT1, MPHOSPH6, PPP2R2A, STRADB, PDE6D, ZNF562, RAVER1, TRA2A, MIF4GD, FLOT2, WDR13, RNF121, TUBG2, SYNM, FBXL12, DNAAF2, BEST1, P3H1, MAP3K3, ZNF263, GALNT1, LEPROTL1, COG2, PEX16, PPP1R15A, IFRD2, TMEM8B, PEX19, ASB2, NUDT14, CSGALNACT1, THBS1, TGFB1I1, CYB5B, SYTL2, MTPN, FRMD6, FAM53B, B3GAT2, NUP153, DCT, DNASE2, YTHDF1, FKBP11, NFIA, PPP1R13B, EML2, PPM1K, ADGRG3, ZNF655, TTPAL, SCIN, STBD1, ZNF480, EFHD2, ARHGEF9, TMEM39A, PVR, TSPAN10, ICAM3, ARHGAP18, SIRPA, ARNT2, NIPSNAP1, CREG1, IER2, MACROH2A1, RNF38, HAGH, SUV39H2, MAP1B, LSM4, ADPGK, SEMA4F, GATAD2A, INPP5F, NIBAN1, EXOC6B, CTSL, H2AC8, CAPN1, JRK, SRRT, NPDC1, TAF9, RAB11FIP5, PUS3, ZNF134, ZBTB5, DDX39A, IMPA2, RIN2, GNPTG, ALDH6A1, CEMIP, CDT1, PICK1, OSBPL5, IFI6, GJB1, ACAD8, MRPS6, CYB5R2, ITGA9, ZFYVE21, METTL13, RPIA, PPAT, GOLIM4, SEMA4B, COL16A1, MIMS2, ZHX1, LOXL3, PIP4K2B, CCDC106, FUCA1, CDCA4, ZFP36, CRYAB, SCRG1, FLRT3, HNRNPA0, MOV10, EVI5, B3GNT5, E2F7, MYLK, PHC2, STXBP1, SFXN2, IFIT2, FHOD3, ARFIP1, IDS, JARID2, SNCA, NUP160, MOAP1, HPS5, ZNF586, EIF5A2, CMAS, DVL3, CAPRIN2, IFI27L2, PRELP, ATAD1, ADD3, VPS39, KLF4, OLIG1, CDC42EP2, PIGB, GPR3, AK2, CTR9, TNS3, SRP68, CNDP2, PHYH, ZBTB22, TRIM2, SLC20A2, OLAH, VGLL4, MAP3K4, RAB8B, MEGF10, YES1, IL17RC, HTR2B, M6PR, CLCN7, LDLR, KIF1B, GBP3, CDK2, ITGB1, MEX3D, TNFRSF12A, EPS8, NFATC3, SNRPB, ARHGEF39, PHLDA1, POLB, NUP98, IL7R, TP53I3, DYNC1I1, INSIG1, SNX15, UHMK1, SLC20A1, ACIN1, TEAD2, MOB3B, ZNF35, DKC1, NDUFS2, CLIP2, GGA2, ZNF317, MCL1, H2AC25, IFIT1, ZNF16, HELZ2, ZNF184, TMPO, H2AJ, PDSS1, PRDX3, PDCD2, SDCBP, TDRD7, ATP6V0E1, SRSF10, PARP12, NDUFA1, SLC71A1, MGP, MARCHF2, FZD6, SPATA2, CAVIN3, KLHL9, IFT52, ATF4, RAD21, NHLRC2, PPP1R18, ARHGDIB, WEE1, GAMT, FAM177A1, N4BP1, CERK, SPRY4, MOB3C, UBE2V1, NCKAP1, PKIG, ROPN1, TYRP1, THAP6, FUBP1, PTOV1, CTNNBIP1, TDG, SUSD6, SF3A1, MXD4, PMP2, DAZAP2, TNFRSF21, OAF, ITGA2, SLCO4A1, PAK2, NXT1, INTS5, JPT2, NUP35, AKR1B10, NFE2L3, CMTM4, COMMD7, H2AZ2, APIP, SFXN5, ADAM9, PRMT6, NR1H2, TFDP1, ARMCX3, HSPA14, PDHA1, FBXO32, CBFA2T2, ANXA1, PIGT, ALG2, WDFY1, H2BC5, ACTG2, CMTM3, PLPP1, MYL6, ZEB2, PTBP3, TLN2, NMRK1, ZNF267, SNRPB2, RIT1, NUDT16L1, FOSB, EXTL1, SNX5, AOPEP, SS18, DKK1, SLC25A4, SYNJ2BP, MARVELD1, TRAPPC6B, ID2, CA14, CD276, PPP4R1, MPP2, MST1, OBI1, TNFRSF14, CD164, LAMC1, ADH5, CLDN12, ASF1B, PRMT2, NGDN, ARHGEF26, PINK1, GEMIN4, CDC16, FKBP3, FBXL22, RAB23, NUP42, PGM3, NPHP4, LYPD1, TMEM9, STK32A, CELF2, SFXN1, RND3, ELF2, BNIP2, IER3, ZNF254, HOXD13, STX2, TUBA1A, KBTBD2, CPSF4, IDI1, BTN2A1, MGAM, ID3, TMED5, DCP2, CARD14, TRIP11, MYO10, MTMR6, CBX6, ZNF519, NAMPT, ABCF3, LAMA5, DNAAF6, PRRX1, PER2, CCNK, NDEL1, VPS33A, TECPR2, DNAJC12, FOSL1, PALM2AKAP2, WSB1, PUS1, SKP2, ETF1, NAA30, DCLRE1A, CDKN1A, SAYSD1, SLC26A2, ATP5F1B, TUBB6, OSBPL10, ELAPOR1, SH2B3, ERRFI1, CD55, USP6NL, NRM, LRRFIP2, PARP16, GALNT4, GNG12, CCPG1, UBE2E3, CNOT8, SLC35A1, FIGNL1, RPS27L, DENR, NECAB3, MYBL2, LEF1, ARHGEF3, HSD17B7, NUP93, BLTP2, TTC3, MCM8, SREBF2, ATXN3, ST3GAL1, EGR1, FOS, HMGA1, EPHB4, UBE2V2, GSN, RAF1, CYP27A1, TNFAIP3, ZNF503, GOT1, WDR41, IPPK, RAB3A, PRKAR2B, FPGS, SESN2, PLP1, SPRED1, BBS2, AMOT, ASPM, EFNB3, SCARB2, CAMKK2, CASP7, TCF20, TWNK, CCNH, TM7SF3, MAGEA1, ATP6V1B2, CSE1L, STX3, ART3, TTYH2, LEMD3, STAT2, CEP76, RIPK4, SLC35G1, RPL34, PAFAH1B1, AIRE, MAP2K6, TNFRSF10B, RBMS1, AHCTF1, H2AC6, NISCH, SQOR, HCFC1R1, LIMK2, SYPL1, CSRP2, AGPAT5, SLK, USPL1, ZNF559, CDK16, CCNE2, DBN1, TPD52L1, GSDME, PPP2R2B, OPTN, DDX52, ARMCX5, FASN, SLC25A28, TOM1L2, RRM2, MLYCD, SLC2A8, ATP6V0E2, CPNE8, CIRBP, ZNF17, DENND11, DDIT4, AKAP8, ARV1, SYAP1, DUSP12, TTC8, MMP3, MDC1, KLF2, KLF16, TATDN2, ST3GAL3, ACTA2, PMM1, DOP1B, NRN1, TPD52L2, MSRB3, ZNF426, SERTAD3, BZW1, CCDC85B, ZFAND3, NAP1L1, RANBP3, PYROXD2, AK3, METAP2, KANK1, VANGL1, DOT1L, LRP10, EFHC1, CCDC50, ARHGEF7, ZFP91, SH3RF2, ARHGEF6, GART, SUCLG2, HNRNPH3, CYCS, P2RX7, GOLGA2, ELP5, KIF20B, PCYT2, ARID3A, KCNH6, CNOT4, GIMAP2, SSH3, SRPRA, POLE3, ZNF33A, ROR1, AZGP1, CDC23, GINS2, MLANA, CCN2, SHLD2, H2AC12, CEMIP2, HDAC5, GRSF1, PPM1D, UNC13C, TRADD, SMN2, IL18, BAG3, ID1, SQSTM1, MAPK8IP2, GSTT1, CALB2, RELB, SP110, NFKB1, RPP38, ABHD2, GPR137B, CDC34, EIF4G3, ZNF282, RHOG, MBNL1, PLK1, SNRK, ZDHHC8, PTP4A1, DLX1, WASF1, RHOQ, BRD2, YWHAG, GLRX5, CYBRD1, RAP2A, PDLIM2, PRPS1, CASP9, ACP6, PARP3, SNN, PCYOX1, EPDR1, FSD1, HSD17B14, ZNF544, LRIG3, ETNK1, SCAF4, OSTM1, SNAI2, POU3F2, RAD51B, ZFYVE1, OTUD6B, LIMS1, MMP1, DYNLT3, MYOF, CCP110, ATG12, TSPAN6, TRIM48, CRTAP, FEZ1, BRWD3, PSMD11, BLZF1, ME2, MAP4K2, MLLT3, DAAM1, CEBPB, CDH19, ATP10D, SPRY2, SMC4, YAP1, TXNRD2, GPANK1, CKAP4, MLPH, CSGALNACT2, HOMER1, GCLC, CIPC, SLC25A15, ST3GAL5, MOSPD3, FBXL7, PSMB8, AGFG1, NPAS1, H2BC21, MAP3K12, MYC, ISCA1, MCCC1, ASPH, HSD3B7, UBAP1, OTUD4, RAB29, ARMC8, SINHCAF, MAN2A2, RABL3, LNX2, SLITRK6, PTP4A2, BIN3, FAXDC2, HNRNPAB, SERPINE2, PIGW, TRIM23, AHR, RBCK1, SDHA, SON, NT5E, PHLDA2, MFAP3, RAB12, ZNF7, UGCG, FOXF2, TFPI, PCCB, CRELD1, DLG5, UBQLN2, RRAS2, GBA1, DEPDC1B, TPCN2, PCTP, PRPS2, ISG15, MX1, NUS1, DAAM2, OTUB1, ACADSB, NAAA, DECR1, CD74, RBM38, GLS, PPP3R1, PNLIPRP3, CCDC59, VPS33B, TUBB, ELF4, SGPL1, GBP1, EIF2AK3, TPM1, KCNS3, POM121, ORC6, HMOX1, PARD6A, ZFAND6, NECTIN3, TXNDC12, SENP5, SEC11C, SYNGR2, ZSCAN16, CFL2, TXNIP, CREBZF, COL9A1, NFIB, SDC4, CHMP2A, TULP4, MAGEF1, ZFP36L2, UNG, JADE3, ANKS1A, BRI3BP, SLC39A3, IRF7, MKRN1, GEMIN5, DLGAP4, ZCCHC3, MAPRE1, DCBLD2, CHRNA5, CNOT2, CMKLR2, ITGA5, MCEE, SMCO4, MEIS1, UHRF1, PMP22, STAP2, TMEM120A, MMS22L, DHX33, ELL2, KIFC2, SLC30A1, MON1B, SLC25A37, SGK1, DEPDC1, CENPQ, HMGA2, CAST, RAP2C, SPATA7, TMEM132A, NADSYN1, ELOA, GBA2, ZNF300, ADCY3, TBC1D22A, CXCL8, KIF21A, FOXN3, ZBTB43, HLA-DPA1, GLE1, TMEM131, RCAN1, SNX16, TRAF5, GSTK1, RRS1, ISG20, TMED4, SPTSSA, KCTD9, CD200, CMTM6, CMTM7, CTSZ, HMGB3, TBC1D15, PELO, CUTC, OGDH, SMARCA5, TAB2, SLF1, WDR77, GPD1L, NUP54
Column: 1471-2164-8-168-S2.xls-FAS2-Supp_Tble_1B-Unnamed_1
Caption: For each siRNA duplex only genes with a p-value ≤ 0.05 and at least 1.**2**  Additional file 2Genes significantly modified by FAS siRNA duplex #2 (≥1.2 or ≤0.83 fold). The fold change values represent the average from 2 replicates of FAS siRNA duplex #2 compared to non-silencing control siRNA. Significance was determined using a p-value of < 0.05, with a 1.2 fold change cutoff for both biological replicates at a given time point  Click here for file

Genes (224): SRF, NFIB, ITGB1, RAP2A, MYL6, LMNB1, BZW1, MIMS2, RUBCN, MICAL1, AKR1B10, MLPH, TPM1, ZFP91, WDFY1, PAK2, WEE1, CERT1, INSIG1, FSD1, RPS27L, HDAC5, UBE2V1, SRD5A1, CYBRD1, CYB5B, HSD3B7, LEPROTL1, ISG15, JPT2, GNPTG, ST3GAL1, BDH2, UBE2C, JARID2, GALT, ARFIP1, FBXL12, SPRY4, NPDC1, ZNF35, LAMC1, CSE1L, SGPL1, DDAH1, TNFRSF10B, DAZAP2, SFXN1, GIMAP2, CDH19, DBN1, KLF4, RAB26, MAPK1IP1L, YAP1, ZNF503, IPPK, HMGA2, ARHGAP18, CCNG1, NT5E, HMGB3, PALM2AKAP2, CREB3L4, TTPAL, LYPD1, MEIS1, FEZ1, MRGBP, SHROOM3, IFIT1, MYLK, RFTN2, CMTM7, KYNU, ART3, ZNF426, DNAJC12, RAP2C, MGAM, DICER1, ADD3, NAA30, ZNF106, SPRED1, ZFAND3, CDC23, CTR9, STX2, H1-0, DLG5, CAV2, CMTM6, MAPRE1, NFATC3, ACTA2, GEMIN5, EPS8, FLRT3, SNX16, UHRF1, ANKFY1, TXNIP, SNRPB2, BTN2A1, CRYAB, FASN, TRIM37, OTUD4, MARCHF2, PLK1, TFPI, DENR, COL16A1, MEGF10, FOSL1, MMP1, TDG, APAF1, ITPRID2, FRMD8, WDR41, PRRX1, CMTM3, SCRG1, MTMR6, MBNL1, EXTL1, MAP3K3, SPRY2, ARHGEF3, PINK1, CAPN3, ASPH, ETF1, ZNF559, CDCA4, CFL2, RIN2, CDKN1A, RAB3A, CENPQ, FAXDC2, CLDN12, P3H1, FAM177A1, NUP160, DCT, ARNT2, ZNF586, NAP1L1, ID3, FOSB, CELF2, ATP6V0E2, CALB2, E2F7, SRPK2, MAP1B, SDCBP, PER2, FUBP1, SMCO4, DHX15, ATG12, ARHGEF9, MKRN1, FBXL7, PLP1, PLSCR4, PRMT6, IFI27L2, YWHAG, SLK, UBE2E3, TPCN2, RNF144A, ZNF267, EIF5A2, DCBLD2, MMP3, SP110, ASB2, MYL9, ANXA1, EGR1, STAT2, DCP2, NPAS1, SYNM, LAMP2, AOPEP, TRIM2, ATP10D, DKC1, ELF2, SH3RF2, EVI5, CXCL8, MAP4K2, CTSL, STK32A, STX3, SYPL1, GGPS1, TSPAN6, LEPR, TUBG2, DYRK2, PTP4A1, SEMA4F, TUBA1A, LIMS1, FNBP1, NFIA, CDK2, FDXR, ID2, DYNC1I1, KLHL21, ACTG2, MOB3C, RRAS2, TNFRSF21
Column: 1471-2164-8-168-S5.xls-Sheet2-Unnamed_1
Caption: two way ANOVA analysis. For each siRNA duplex only genes with a p-value ≤ 0.0**5**  Additional file 5FAS knockdown signature of 279 genes modified by 1.5 fold. The table displays genes modified by 1.5 fold compared to non-silencing control siRNA. The fold change values represent the average from at least 3 of the FAS siRNA duplexes  Click here for file

Genes (937): PLP1, ZNF559, PNMA1, IQGAP1, KANK1, SLC17A5, PRPS1, MCL1, PNRC2, RCL1, PCOLCE2, DLX1, NFIC, BCKDHB, KCTD10, JPT2, CUTC, CDC23, WDR41, MAML1, ARHGEF39, CDH19, N4BP1, NUP153, NR4A2, MGP, NEDD4, IFI27L2, LEPR, PPP1R13B, MAGEF1, HAGH, MARK3, FOXN3, ZCCHC10, CTSL, SDCBP, ACSL4, TPD52L2, GBP1, ST6GALNAC4, PTRH1, CYBRD1, ZFP91, CREB3L4, ZNF492, ECE2, SAYSD1, CMAS, DDX39A, ACP6, RAB8B, CEMIP, ZBTB22, DDT, EPS8, FUBP1, STX2, E2F7, GLS, ACTA2, ETF1, SMC4, SLC25A37, ATPAF1, ASPH, IFIT1, DLGAP4, SLC35A1, CSRP2, ST3GAL5, PCCB, TNFRSF21, MVP, SFXN1, DPP3, CDV3, GCLC, NPDC1, GRSF1, P3H1, SNX16, BEST1, RRS1, MTR, FDXR, ME2, PIP4K2B, PTPN14, DALRD3, RAD21, RAB29, ZNF16, RHOQ, FEM1C, CCNG1, RIN2, LIMS1, TNFSF9, FOXJ3, RCAN1, POLR3D, PRMT6, ADPGK, EEIG1, WDFY1, SIRT7, TULP4, GOLIM4, CMTM7, SQOR, NADSYN1, TUBB6, VPS39, KCNN4, CFL2, MRGBP, FBXL12, NUP93, FASN, PDHA1, RRM2, ROR1, SP110, SNRPB, ELP5, ARHGAP18, TECPR2, OPTN, OTUD6B, PEX19, GALNT1, TNFRSF10B, KLHL15, ABHD2, ERRFI1, PPP2R5C, CSF2RA, CBY1, PIGA, TNFRSF14, TMEM39A, COPB1, FZD3, AGFG1, MAP2, SNRPB2, FBXO32, CDK16, SRPRA, SNX15, ZBTB7A, OTUD4, CTSZ, TRIM2, GPT2, MKRN1, SLC25A4, SKP2, KIF1B, MEIS1, PINK1, POU3F2, MGAM, PLSCR4, LANCL1, SENP5, ID3, PIERCE1, YWHAG, TENT5A, INTS5, ARHGEF26, SUV39H2, WASF1, IFT52, HSD3B7, GPD1L, CPNE8, ZNF7, ZFYVE21, NDUFS2, H2AC25, MAP3K12, CHSY1, ZFAND3, DICER1, ZNF254, TRAF5, LEPROTL1, NUDT14, NAA30, NLK, CIPC, SEC23B, H1-0, UBE2E3, NDUFA1, PPP2R2A, NCKAP1, ACIN1, H2AC12, CCDC106, CCDC28A, IPPK, H2BC21, ID2, SLBP, PGM3, MBNL1, DCBLD2, PDPK1, CENPQ, RUBCN, DHX33, ZNF490, EGR1, KDSR, TRIM48, HLA-DPA1, ASF1B, NAV1, RAB11FIP5, STK39, UNG, ZNF35, KLHL9, KLF9, SHLD2, EFHD2, ASCC3, CELF2, RAVER1, MON1B, CD200, TM7SF3, LAMP2, GPR3, ACAA1, NAB1, GINS2, UBTD1, RMC1, DYRK2, FRS3, ARMCX5, FCHO2, EVI5, PELI1, TWNK, FKBP11, ABCF2, CA14, ITGB1BP1, PER2, NUP54, CAV2, SLC10A3, MARCHF2, HSPA14, IER3, MGAT1, VANGL1, KPNA1, PDE6D, ZFYVE1, FBXW4, SNTB1, TMPO, ACAD8, SLC24A1, RDX, GALT, SCRG1, GALNT4, ACTR6, PCNX4, SLC30A1, FBXL7, RBCK1, GMNN, TGFB1I1, TRA2A, RPIA, FAM53B, BTN2A1, KLF16, SLCO4A1, ATP2B1, CPNE3, PAK2, CBLL1, ZNF106, MSRB3, SLC35F5, ATXN3, PUDP, PLK1, DCLK2, SLC5A6, MGME1, WDR91, ZHX1, MLLT3, LZTFL1, MST1, ANO3, ZNF14, TLCD3A, TMEM132A, SESTD1, DAAM2, ZNF33A, GOLPH3L, RUSC1, KAT6A, TSPAN14, AGPAT5, CD164, MRPS6, CORO2A, PLCD4, DEGS1, TFPI, ZNF267, NFIB, RBM27, TSLIG1, FSD1, DFFB, ELL2, SNAI2, ZBED4, C5orf15, DDAH1, ILF3, CAVIN3, TAF9, DNAAF6, UBE2V1, ERLIN1, NUDT11, SSH3, SON, SLC26A11, SNN, DEPDC1, ORC6, U2SURP, MCM7, ZNF134, TUBA1A, TMX3, KCNS3, TP53I3, PAFAH1B1, FOSB, GPANK1, PPM1K, NPAS1, CKAP4, NAXE, MAP3K4, MICAL1, MRPL47, POLB, DDIT4, SH3RF1, USP6NL, TENT4B, KLHDC3, KIF21A, PPIA, ADD3, PICK1, ADH5, CTR9, UBE2C, SLC4A7, PPP1R18, CASP2, ACP2, CDKN1A, CD83, B3GAT2, ALG2, FOXJ2, BLCAP, FAM110A, STX3, HMGB1, TCF20, ZNF451, FHOD1, PIK3R1, CSGALNACT2, MOB3B, YTHDF1, NIPSNAP1, IFRD2, NIBAN1, SNIP1, PTPN12, DCT, ASB2, CD276, GNPTG, RANBP3, TMEM184C, MACROH2A1, DUSP15, MYLK, BRI3BP, NRN1, KDM6A, NGDN, TRIP11, ANXA1, MYL6, ISCA1, CD74, COL16A1, POMT1, ZFAND6, CYP27A1, BBS2, AHR, SLK, GSDME, SPRED1, FIGNL1, G3BP1, TOM1L1, TTPAL, CAPN1, PLOD2, OPA1, TATDN2, ST6GAL1, KIFC2, H2AC6, ADAM19, PMP22, LRRFIP2, SF3A1, DOCK10, SMCO4, TSPAN6, RABEP2, CEP41, ARMC8, MCEE, GGA2, ATP6V0E2, SQSTM1, CAND1, PARD6A, AK3, MESD, DENND4B, SLC11A2, TUBA1C, SLC7A5, RO60, PPP1R15A, SRD5A1, HMGB3, FRMD6, H2AZ2, PPP4R1, BUB1B, LEF1, DONSON, ARMCX3, CDT1, DAZAP2, EIF5A2, MMP1, PDLIM2, SPRY2, GEMIN5, DKK1, PRNP, PEX16, SYAP1, RBM15, RAF1, PKIG, NAP1L1, UBQLN2, ELF2, SLC25A13, LAMA5, ANKRD13A, UGCG, NISCH, TSPAN10, CARD10, CAPN3, BDH2, FAM177A1, CREBZF, OSER1, EPDR1, CASP7, ADGRG3, LIMK2, ZNF521, KCNH6, MOV10, ARV1, CRLF3, CGRRF1, MTMR6, DUSP4, EIF4EBP2, SMN2, GEMIN4, TRPM8, LOXL3, FLVCR2, SGPL1, FTSJ1, ARL2BP, BLTP2, CEBPB, MKNK1, NUP160, SLC22A23, CDK2, RPP38, ZEB2, LSM4, ANKFY1, PPIF, TRAM2, ISG15, LMNB1, BRWD3, DYNC1I1, ADCY3, MAPRE1, ATAD1, TMEM167B, CCPG1, IL1RAP, APAF1, CCNK, ZCCHC9, B4GALT3, SS18, PTP4A1, PRPS2, MAP3K3, SNRK, HMGA2, RAP1B, LTA4H, ZSCAN16, GMEB1, BZW1, CXCL8, ACADM, PELO, CMKLR2, MPP2, ZNF503, MLYCD, NDUFV1, BNIP2, ZNF184, FOXF2, MCOLN2, ZNF17, TMBIM6, CRELD1, RND3, KLHL21, CELSR2, SREBF2, PARP16, RAB26, MEX3D, KLF4, UROD, YES1, ZDHHC8, RAB21, LRIG3, SDHA, CACFD1, APIP, IMPA2, GBP3, KLHL8, TMEM243, C10orf88, B3GNT5, TRAPPC6B, DUSP12, GREB1, MFAP3, MIMS2, SNX5, PRRX1, ZNF275, DNAJC12, ZNF562, NAAA, OSBPL5, MTF1, ELF4, MYO19, CALB2, SLF1, PCGF6, POLE3, NFIA, PLPP1, TMEM60, ADORA1, ARHGEF3, INSIG1, TOM1L2, KMT5C, GNG7, EML2, GSTK1, SEC11C, TXNDC12, NFKB1, MPHOSPH6, MYL9, NUP42, NAPB, GIMAP2, CMTM6, P2RX7, H4C11, LAMC1, DIRAS1, CHMP4A, RBMS1, ZBTB5, SEC24D, CIRBP, NFE2L3, MOAP1, NUCLEOLIN, SLC20A2, CAST, ALDH1B1, RAP2A, MLXIP, SLITRK6, H2BC5, GTPBP8, PRKAR2B, CBFB, ARFIP1, WTAP, SLC25A28, ARRDC4, DBN1, PPM1D, ITGA9, RPRD1A, TUBB, RABL3, MRPL10, ZNF300, CNOT2, DIXDC1, GNG12, CDC34, CHMP2A, SYPL1, YAP1, TMEM8B, RNF144A, FHOD3, MEX3C, CPSF4, MAPK1IP1L, RHOG, NCOA7, CHERP, ATR, EMC9, GSTT1, PCK2, SLC25A16, GOLGA2, STAT3, TMEM11, ITGB1, TPD52L1, NFATC3, PROSER1, RAD51B, PSKH1, STUB1, ELAPOR1, AP1S2, NT5E, SERPINH1, ATP6V1A, CRYAB, ISG20, HNRNPA0, IDI1, CDCA4, TTYH2, RELB, SLC2A8, AK2, RWDD2B, BTG3, SIDT2, CBFA2T2, SRRT, TRIM37, PPP3CA, SLC67A1, RDH14, HECA, M6PR, SRSF10, DEPDC1B, STXBP1, NMRK1, TOMM40, NUP35, SMAD5, RIPK4, AZGP1, ABCF3, FRMD8, NUP98, RASSF1, FPGS, SRPX, SFXN5, CASP9, MMUT, EFNB3, MAPKAPK3, DHX15, DAAM1, ZNF263, ELOA, INPP5F, NR1H2, ART3, PHLDA2, ARHGEF6, RAC1, ARHGDIB, DYNLRB1, BHLHE40, HOXD13, OTUB1, BAG3, CNDP2, VAMP3, RECK, AOPEP, HSPD1, MYO10, ROPN1, MAGEA1, GK, HPS5, TBC1D15, STAT2, RPL34, SEMA4B, FLOT2, HDAC5, ARID3A, SWT1, SYTL2, TFDP1, RAB12, ST3GAL1, EFCAB14, ZNF419, IFI44, TTC8, TRIM4, ACTG2, B4GALT4, ZSCAN32, MMD, KMT5A, SCARB2, SRP68, EPM2AIP1, ZNF480, SOX4, MAPK6, ZNF586, CMTM3, DAPK3, CTNNBIP1, STK32A, H2AJ, BDH1, PDLIM7, VARS2, ICAM3, SFXN2, CSGALNACT1, MMS22L, JRK, CYB5B, DLD, SRF, ANKS1A, CBX6, ARNT2, RFTN2, DNASE2, FBXL22, BRF2, MTPN, PRPF4, CNOT8, NT5DC3, PHLDA1, FOSL1, RNF121, CYB561A3, PARP8, COL9A1, ARHGEF9, HTR2B, ATP10D, C9orf40, OLIG1, TLN2, GAMT, ATG12, DLG5, ZCCHC3, SLC71A1, CCDC50, STAP2, PALM2AKAP2, ABCC5, AMPD2, SNF8, FUCA1, CLDN12, RRAS2, ZNF875, PRMT2, NAMPT, SKA1, SERTAD3, ZNF433, ZNF266, OSBPL10, SPRY4, EIF2AK3, ACOX2, KIF24, TMEM245, SLC25A15, NFYC, WEE1, OSTM1, NRM, AHCTF1, OBI1, RHOBTB3, ATOSB, CHRNA5, MARVELD1, CDC16, DKC1, NT5C2, FYCO1, METTL13, RPS27L, SH3RF2, DCP2, MARK2, COBLL1, ORC2, NXT1, GART, UHMK1, HARS1, SYNJ2BP, IL7R, ZNF426, TTC3, PIGW, PHYH, UHRF1, PSMF1, TUBG2, JARID2, FEM1A, DOT1L, DCLRE1A, GGPS1, PDE4B, CYB5R2, SDSL, ATP6V1D, METTL27, ZNF655, PCYOX1, ZNF45, SHROOM3, RAP2C, TXNIP, NAV2, DVL3, SNCA, ARL6IP6, SYNGR2, PPM1B, MLPH, PLK3, BBX, TPCN2, MCM8, DYNLT3, RIT1, SEH1L, EFHC1, ITPRID2, MAP1B, NECAP1
Column: 1471-2164-8-168-S4.xls-FAS4-Supp_Tble_1D-Unnamed_1
Caption: and are published as supporting information online (see Additional Files 1, 2, 3, and **4**)  Additional file 4Genes significantly modified by FAS siRNA duplex #4 (≥1.2 or ≤0.83 fold). The fold change values represent the average from 2 replicates of FAS siRNA duplex #4 compared to non-silencing control siRNA. Significance was determined using a p-value of < 0.05, with a 1.2 fold change cutoff for both biological replicates at a given time point  Click here for file

Paper: PMC1913522 (part 1 of 2)
